Gene lists read by software from the paper's tables and supplementary files (Rummagene). Names were converted to human gene symbols, whatever the organism studied; row order is not kept.

Genes (6): GAPDH, PNP, ATIC, GART, PPAT, PAICS
Column: Table1_v2.docx-0-Genes
Caption: Click here for additional data file

Paper: PMC7689381
